Gene lists read by software from the paper's tables and supplementary files (Rummagene). Names were converted to human gene symbols, whatever the organism studied; row order is not kept.

Genes (7): ALB CXCR4 HSP90AA1 IGFBP5 PABPC1 SLC29A1 TIMP1
Column: bsr-42-bsr20221030.nxml--Genes
Caption: subgroups (high- and low-risk subgroups) based on the median value of the mortality risk (**Table 1**)  Multivariate Cox model of 7-gene in patients with liver cirrhosisSLC29A1PABPC1CXCR4HSP90AA1ALBIGFBP5TIMP1

Paper: PMC9301292
